Paper: PMC12721125 (part 13 of 164)
Source: Rummagene, which extracts columns of genes from supplementary tables. Genes are given as human symbols even where the study used another organism, and not in the table's order.

Column: peerj-13-20467-s006.xlsx-c5_go_v2023_2_Hs_symbols-Unnamed_53
Genes (2175): YTHDC1, H3C11, CD3E, HLX, PIAS1, FSTL4, NME4, FZR1, GOLGA4, B4GALT2, PRAG1, SLC26A6, CDON, BCL11A, AMBP, EPM2AIP1, NES, CIBAR1, SEC61A1, ID4, SYK, CD9, ANXA4, TIMP1, TGFB2, PTPRC, OAS1, EPAS1, MYL2, FGFR2, MED26, AP3S2, SLC39A9, UIMC1, CNOT1, SNX9, ASPM, PPP1R35, CYP4F2, MMP3, KLRC1, TYROBP, SNAPC2, DLX5, BRAF, ANKRD13C, CCL21, HAS2, IST1, PF4, TTN, G6PD, NEDD4L, BMS1, FDFT1, CRISP1, ATP6V0A2, DLG1, DET1, SLIT2, EXOSC3, PWWP3A, ANKLE1, ARHGEF28, AMIGO3, ISG20, NEUROD2, HGSNAT, GABRR2, BAG3, E2F1, CCL22, PRMT3, HPCA, PPP3R2, CDK5RAP2, TCF7L2, ANKRD27, SFTPD, NRXN1, CLIC5, RNF212B, SVEP1, NQO1, GPRASP1, DOK7, SLIT3, BRD9, CENPF, GABRB1, P2RX4, ELL3, ALOX15B, IFNA13, RAET1L, MEX3D, KCNG4, LRP5, GHR, SLC4A7, EVL, DUSP1, FOXJ1, LIPG, DDX19A, RPGRIP1, ANG, SLC6A5, RAB5A, TONSL, FRMD4B, HBS1L, HUS1B, H3C7, FADD, DGKQ, ARHGAP42, NOX4, OPRM1, HNRNPU, ELANE, SLC29A1, PRKAR1A, LILRB4, ACSL3, FCGR3A, ILK, ALPK2, CYP27B1, VDAC2, POPDC1, MMRN1, KAT14, PASD1, GPS2, SLC26A4, PLCB1, EPB41L5, TNC, CYP2J2, NKX3-1, SLC36A1, PRKACB, ARL2, MTHFR, ABCG8, RPL9, HTR7, HDAC5, SAPCD2, ARHGAP8, SLC22A6, SPATA7, PRDX6, STAT3, HSD17B4, BABAM1, ASTN2, SLC3A2, RELB, TBXAS1, GOLGA8A, ARHGEF2, SOX11, CSTB, FXYD1, AKAP5, LIMS1, GFRAL, IL23A, PYHIN1, ARB2A, KMT2D, KRT76, CCL14, IFITM1, TLR4, SLC35D2, SYNGAP1, CTNNA1, NUS1, SALL4, CHMP3, CX3CR1, IPO13, KEAP1, APOL1, COG6, MDM2, CACNB2, CFLAR, MAPDA, TRIOBP, THY1, COCH, GOLGA8H, PRPF6, LIME1, ADAMTS12, ATXN7L3, SMARCA4, CYTL1, CRTAM, DCLK2, CTDSP1, NHLRC1, UBB, EPN3, MTR, BHLHE40, NDUFA5, TECR, NFKBIZ, GNA12, ROCK1, C1GALT1, GBP1, CARD19, HILPDA, SOCS1, SNAI2, CCT2, PDGFB, NDUFAF7, PABPC1, HLA-DRB1, LRFN5, BLNK, GPC3, CLINT1, GAK, STC1, MAP1LC3C, SCGN, TMEM230, EPHA4, H1-5, MCMDC2, DIABLO, SLC30A5, NLRC3, CDIN1, TBPL2, BAX, CENPC, DEFA3, PKM, FAP, FUNDC2, KCNJ6, ATP6V1D, FLNC, ATP5F1B, FOLR1, PIGU, NOTCH3, MRE11, RTN2, FKTN, MED31, CCL1, CALD1, ROBO2, MIP, GALNT7, TMF1, ERC2, MAP6D1, SLC43A1, FURIN, TCIRG1, FANCA, CACNA2D2, IL1A, C4BPA, ATP1B2, HFE, PDZK1, CHRNB4, USP17L1, ADRA2B, MTA1, SYT11, ETS1, PIK3CD, BCL7C, MAPK9, CD1D, CNTROB, MT-ND4, BIRC2, CYP4Z1, GART, AKT2, HSF1, AUTS2, CD36, DUSP28, KCNJ5, GREM1, SLC17A6, GATA2, CD81, AVIL, AK9, NEFL, ERAP2, CFC1, CCL11, MED24, CLDN3, LIPN, GHRH, PLS3, GLI2, NOX1, LST1, ITGAV, GML, PDCD5, TRIO, HTR3B, FXYD2, DYNC1H1, FZD9, NANOS2, CEBPG, FERMT1, TNNC1, CCDC38, NUP54, MED16, GRHL2, OR5C1, ZMIZ1, POLR2H, NEO1, PLA2G2C, COBL, SAFB2, CRACD, GZMH, CAV1, APOD, PPP1CB, CEBPB, EIF4A1, HEY2, C9orf78, INHBA, IP6K1, CLASRP, AKR1C1, GIP, OSR2, APOE, FCGR2B, FOSL1, ERCC4, CHRNA7, BBS1, SYNGR1, ALOX12, GJC1, RNASE4, GABRD, IL15, VCL, FZD10, PLA2G3, FOXP1, PKP2, DNAJC3, TCN2, PTPN3, WBP2, BRCA2, CAP1, BTBD9, NBN, ALKAL1, CLRN2, CHRNA10, CACNA1H, FBXO45, CDCA8, FHOD3, EPX, GNMT, SMAD1, DIRAS2, GINS4, ALKAL2, NSD3, RPS27, CCN3, CALR3, PLEKHA1, SIDT2, CD300A, ESR1, UMOD, PRMT1, PDCD6IP, RAP1A, ASB3, ADCYAP1R1, SCN1A, SLC16A3, SIX2, UFD1, APOA1, GGCX, CRB1, CD300H, RAD9A, PDPK1, NCBP1, TP53BP1, AZI2, QTRT1, DGAT2, RAB35, SOX13, SLC29A4, GCLM, FHIT, PIP4K2C, ATP13A4, LDHC, RRP8, AGT, ATG12, EIF3CL, SLC36A2, MTHFD1, LGR4, NTN1, DDX17, B3GNT7, DBN1, CD19, KASH5, TAF9, CSPP1, RAB10, SLC7A5, BAP1, FGL2, SPEF1, CXCL10, CXCL5, ITM2C, TNNI1, NSMCE2, CYRIA, BCL2L11, ARPC5, RAB4B, BAD, BAIAP2, CALY, CLASP1, ARL8B, THSD1, IL17A, DRD1, PRKACA, ARF1, ATP6V1E1, MTM1, LRP2, DIP2A, TIFAB, KCNE2, SVIL, SLC4A9, NRP2, SFRP1, SULT1A3, ENY2, DYNC2I2, PANX1, SLC45A3, BCAS3, FCHO1, USP1, SYT4, B2M, CNIH1, MARCHF7, EID3, GSTZ1, NFKBID, PLIN5, ESRRA, HLA-DOA, AP2B1, CYP1B1, ACBD5, CDK5R2, KMT2A, CACNG1, MLEC, PRKCB, CYP26B1, LEAP2, PROX1, CD200R1, BOD1, ARHGEF26, KLB, PERCC1, ARHGAP29, TNFAIP3, ODAD1, DUSP12, ATP11C, EPHA3, CXCL9, CFAP95, VAT1, GLI1, APPL1, SMAD3, KRTAP10-3, ASCC3, DTNBP1, CARM1, C1GALT1C1L, NDP, MC1R, ATP6V1F, BGLAP, PCSK6, BMP2, MKS1, SPTBN1, CAMK1D, BRIP1, C6orf89, APLNR, PMAIP1, HPSE, GTSE1, LHX1, ANO7, HPSE2, OCSTAMP, DGCR8, FES, ENG, HSPA5, F2, SETD1B, INCENP, PTGDS, ENDOV, EDEM2, ARHGAP32, ATAD1, COL11A2, NR5A2, HSPA2, RAMP3, EIF2AK4, KDM1A, CA2, ADCY2, CCDC85B, DUSP3, NOD2, MC4R, PCGF2, WNT2B, NT5E, REST, MDFI, ERBB2, FIG4, CBFB, RASGRF1, PABIR1, METAP1, MRPL27, BMP10, IRAG2, GTPBP4, CCR7, CXXC1, RGN, IFNB1, MYO5B, ATAD5, JADE2, ARF6, SPI1, CERT1, RP1, IK, RPUSD4, CSNK1D, DHX37, CEACAM6, AMFR, LCK, ZBTB7A, EPS8, NFKBIA, COPZ2, ANXA6, EFNA5, OSBPL5, CLIP4, SINHCAF, PTPN1, CLASP2, MTAP, CCDC80, HDAC1, PUM1, CSNK1E, TGFBR2, NLN, NACAD, PI16, AR, SEC63, STK39, DCHS1, LMOD1, CDHR2, CHMP2A, CASK, PPP2R1A, YIPF6, VAV1, DSC3, SUN1, PGM2, ATP8B1, MT-ND5, RAB11FIP5, RBM15B, NUP62, WNT7A, AGRP, CHRNA2, NDUFA13, KICS2, UCP2, CDC20, PRKRIP1, SARM1, ACOX3, ATP5F1C, ANGPTL6, PLA2G10, HTT, ANKRD6, MAP1S, KLF10, TBC1D7, BDKRB1, PRDM14, GUCA1A, DCAF4, RIPOR2, KCNA1, REC8, ANOS1, MIA2, HIPK1, ITGA7, SOD2, PRELID1, LDLR, CRK, CRY2, MAP3K7, ATP1A4, TBX21, KIF4A, KCNJ15, ATP2A1, PRKN, TIAM1, RPL38, RAB44, PDGFRB, PWWP2A, PDCD6, MAPK8, L3HYPDH, KIF5C, PBX3, HIBADH, ERLIN2, SUFU, PPP2R3A, RANGAP1, SPARC, ACSS3, DSG1, NHLH2, PDGFD, SLC17A7, ATF3, PHOX2B, HNRNPA2B1, GAPDH, SYT8, NKIRAS2, CHMP7, IL6, SYT6, RELN, CUL1, CITED2, RAD50, ATP1A2, IL1RAP, AXIN2, STXBP4, ING2, PACSIN3, FERMT2, FGF9, TOMM40, ASCL2, ITPKA, SSNA1, EHMT1, VPS51, IGF1, LCP1, AK6, BCR, HTR3E, APC2, CDADC1, CCN2, GGTLC3, DTX1, CLN3, LHX2, RIC1, ARFGAP2, ARHGAP9, SEPTIN14, SLC11A1, ATP6V0D1, WNT9B, ITGB7, KDM5A, LOX, GDI1, FSCN1, CRYM, LGMN, NDST1, MX2, SYNPO2, MED14, BAG5, EFNA4, EDNRA, TREX2, HNRNPC, XKR9, RPS8, TCF21, SLC8A2, ZMYND15, CCDC51, NDUFA7, FABP4, FGF10, SDC4, IKBKE, EGFR, SIRT1, ALAS2, KLHL9, CD96, WDPCP, FREM2, MED1, XIAP, PARP1, ATF2, SEMA6C, SMO, FGFBP1, TSPOAP1, SERPINB9, PNPLA8, DNM1L, ATP2A3, EXOC6B, VPS25, MPP7, DDI2, CYP2S1, DRC7, ASCL1, NPS, DDX19B, SEMA6B, HDAC4, RHOA, SPPL3, SLC37A4, CLEC2B, CHI3L1, KCNJ2, SMC1A, RASSF10, SLC16A14, GSTT1, CAMSAP1, LRRK2, CWC15, IER3, LAMP1, CNTF, SELENOS, MAPK8IP3, BARX2, NOS3, SEC24C, FAR1, FRS2, CDK1, BBS5, IFNA2, PHF12, P2RX7, TIMM44, ATP6V1G3, KAT8, PDK4, RD3, NABP2, UXS1, OR10AD1, NFKBIB, UBE2E2, AGGF1, TPCN1, TAF11L14, UVSSA, DCTN2, IHH, CTNNA2, TNIP3, BST1, ISCU, PLCG2, ALAD, PHAF1, NPM1, POMT1, CDH1, VEPH1, BCOR, AP3S1, PDE6H, EPGN, IL18R1, MNDA, MZT1, CBY1, DMD, RPS20, TMSB10, JSRP1, KCNB1, RAB11A, FOXC1, GTF2H5, ITLN1, MED13, KLHL40, IL6R, IRAK1, ANKRD31, HERPUD1, NDUFS1, NRCAM, MBTD1, IFIT1, DCTN1, IFTAP, SPRR2A, HDAC2, WWOX, CTR9, LEPROT, ID2, PKP4, IRS2, RPS12, TADA2A, STX3, CNOT7, EXOSC9, AGTPBP1, CRAT, SDK2, PARP9, BAIAP2L2, HYAL3, ROBO1, CAV3, SCN9A, FAM3D, DHX9, PLSCR5, TMOD2, VPS4B, H2BC4, STXBP1, TUBG1, PRPH2, UBE2S, SLC39A10, ITGB3, CD47, CENPM, TRIM32, PRKAA2, HS3ST3B1, HLA-DQB1, ARID2, RC3H1, CYP7A1, CHP1, SPON2, EIF2B3, SYT1, CLDN18, SLMAP, MOCS3, HDAC3, ACER1, IGF2, NR4A2, PDGFA, APP, TNF, GSK3B, NGLY1, NCAPH2, ANXA2, DAPL1, BRCC3, KHDRBS1, MKKS, CYP2W1, SPTLC1, DDX49, HABP4, APEX2, CAMK2G, SMC3, CAMK2D, RAD1, HDAC6, MFNG, CDKN1C, RAB3GAP2, CIRBP, COX6B2, TRIM28, UVRAG, AVPR1A, SNX16, DNASE1L1, PPT1, CSRP3, TAF1L, DNAJB13, IL12B, GCG, PIGBOS1, EXT1, SSTR4, CYSTM1, CAD, NPPB, ATP6V0A1, PLCB2, DCST1, PLK1, CCL4, ATP6V0C, SLC7A11, FBP1, EZH2, PRKAA1, ANKRD17, IRGM, KIF26B, TRIM59, RAMP2, OPLAH, FEZ1, CNGA3, NOL11, NDUFB11, MAGEA2B, S100A8, SCYL2, ANK2, ADAMTS9, EIF4G2, RNF185, LIPC, MYLK, PTN, ATF6B, CDC123, LRIG3, MUC17, PKDCC, IFT57, MDK, CEP290, SLC46A2, POU5F1, OLFM4, SDR9C7, DNAJC15, FGF13, AKAP9, SHLD1, GIMAP8, AGBL1, PPP1R2C, BMPR2, ROCK2, RELA, WDR5, MICA, AGXT2, FXYD5, NDUFV1, PAK1, PPFIBP2, SLCO1C1, REXO2, BTRC, CACNA1C, CASP4, KIF27, COL6A1, SNRPD3, HPN, CHP2, MYO1G, ASS1, AIF1, ISG15, IL20RB, CD4, JPH3, JAK3, RGS2, HLA-DRB3, CORO1A, SLA2, BAG4, CHRNB2, GCK, BORCS7, DDHD2, SIRT7, AK1, KIF2B, ATG10, AVP, HTRA4, MGAT4A, SYCE1L, HTR1A, C1QC, CDH13, C1D, PPM1A, DDX5, FYN, CABP2, MAPK15, SRC, ARID1B, SNCA, GRIN1, LGR5, ATP5PF, ALG10B, GABRA5, CYP2E1, TREM2, FGF2, LOC102724971, DRD2, LCE2C, CYP7B1, DDR2, NF1, ISL1, CPT1B, CENPQ, CCDC88A, TWF2, WASHC2C, BAAT, EIF2S1, ASTL, DDX11, EHHADH, SLC16A1, PRKCD, KLF2, SDHC, TSG101, NOP53, DLG5, IL17RD, CAPN10, NDUFB4, KCNH2, PKHD1, KPNA7, ORAI1, RPS6KA2, CCL2, MYF5, CREB3L2, SLC39A8, PDLIM7, HAND1, DDX3X, PDGFRA, XYLB, RB1CC1, CYBB, LRFN3, RTKN2, NUP153, GPR84, HSPA9, HADHA, INO80E, TAS2R31, HSPH1, SLC46A1, PPARGC1A, EHD3, ZIC3, INO80C, CCDC13, CTSZ, PNP, RPL35A, GEN1, GPLD1, MIER2, DNAI1, RAG1, MAOA, ANGPT1, MBD3L2B, IL2RB, DVL1, PAX6, BEST2, EYA3, CFAP20, POT1, NKIRAS1, DPH7, C2CD2L, ACOT2, LUZP1, FKBP1C, CARMIL2, ARHGEF40, HES5, TGFB1, CCL24, TRIM29, CDC50B, NGF, ADCY9, ITGA6, FBXO4, FBXW8, CDK5, BRD7, NMUR1, NUP98, ATP2B4, RNASEL, GPR37L1, IRF1, MAP2K2, NTAQ1, CPAP, TMED2, CCL19, BMAL1, SHLD2, CEBPA, IL4R, RBCK1, RTN4, CD55, SERPINB6, VMA22, CSF1, CARD9, AP3D1, KRT4, BOLA2B, PRKG1, FITM2, CDK5RAP3, HACD3, C1RL, DUSP10, ATP6V1H, COLEC12, USB1, ATP5F1A, IL16, PRKCE, BECN2, SMAD7, ALS2, EFEMP2, ADRA2A, RPTOR, PLEC, TRIAP1, OR12D2, DRGX, AKR1B1, ZAP70, SHH, IL2, NECTIN3, CCL3, FRRS1L, GPT2, SYN3, CNST, NRROS, CD6, RBBP8, VTN, FKBP1B, HERPUD2, FGF17, KDM3B, CTSG, MVD, RHOC, COL6A2, ARNT, PLXNA3, ROR2, TCN1, CATSPERB, BCAR3, POLDIP2, DDB2, CHMP6, MYL6, RHBDD1, OCRL, ARFRP1, IL1R2, ZFAND1, MNX1, KLK5, WASF3, ALG8, AFF4, RAET1G, BRCA1, GPER1, MMP9, COL13A1, AQR, BACH1, ALOXE3, CEACAM4, TMEM39A, APOA4, PSMB5, PTGES, NODAL, CDC25B, APLP1, ANKFY1, EPHB2, FSTL3, G3BP2, MECP2, WAC, H2AC25, RNPS1, CARD14, ITGB4, KCNIP1, TCP1, COL6A6, TRAPPC12, CCDC88B, LRIT3, FLCN, NAT2, DACT1, MYO6, EIF2S3B, FCRLB, KRIT1, MRPL28, IL18BP, ARID4B, CXCL6, ASMT, HTRA2, P3H1, CDK20, ANKRD35, CCNY, LRRC26, DNAJC2, IL10, FOXA2, CREB1, BCAT1, SETD9, WDR48, LLGL2, SOX9, BDH2, RIOK2, IL2RA, KIF13A, HAUS8, GDAP1, IL33R, ARRB2, SLC9A1, C3, DEFB109B, MGME1, CCAR2, SLC5A6, PPM1J, MMAA, CAMK1, GRIA1, NUBP1, EML1, H2BC7, GDF3, CFAP65, CCR1, HAX1, CPLX1, CACNB1, SHOX2, TKTL1, CAT, SLC10A6, TRPV4, SUCLA2, CA14, FABP3, PTK2, GNAT1, CASP10, ARHGEF7, ANKRD13B, LGI1, MYC, DNAJB2, YARS2, FGF4, CCR3, MGRN1, SPATA2, TAF1, CNGB1, STEAP1, GNB1, RPL7A, MRPS18A, TRPC4, CXCL11, CACNG7, SEH1L, LGALS9, TBL1XR1, BARD1, ST6GALNAC5, EN1, UBE2B, CHL1, NSMCE3, OPRK1, BCAP31, IDO1, CDKN1A, LIMS2, IL6ST, TRAF6, OGDHL, C15orf62, CLRN1, PLEKHJ1, CTSL, CHRAC1, GRM6, UCHL5, UPB1, DND1, CHMP5, AURKA, HMGN5, LPCAT1, RNF6, GHSR, TAF11, NOG, GSTO1, CD274, CD40, CRIPT, PHPT1, EEF2K, KRT33B, NLRX1, RASA1, ELOVL5, SFPQ, CYP2U1, EIF3G, DENND2B, RBM11, DGKZ, FBLN5, CYP2F1, SNTA1, GOLPH3L, KRT6A, CFHR4, ELP6, FUZ, CRKL, SEMA3F, H2BC15, MTNR1B, ALOX5, SLC11A2, DTNA, UCK1, ZC4H2, NLRP12, VEGFA, ITGA8, ELOVL6, CHMP4C, POU4F2, FOSL2, CTNNB1, RAB7B, EIF4ENIF1, PSEN1, ATL1, PML, NCBP2, VEGFC, YEATS2, SLAMF1, HECTD1, BLOC1S3, NECAP1, SMARCAL1, SGPL1, EFNA1, CLDN17, ANKRD1, CECR2, MTTP, KAZN, SYNE3, NPC1, LMOD2, MAPK1, ELAVL4, DPM1, H4C8, HIPK2, IL1B, BRSK1, HPS1, CYP4A11, EPO, KAT5, ACSL6, STON1, EPCAM, HYAL1, CUTC, CRY1, ZBTB7B, P2RX1, HOXA11, GAL, NECTIN2, BOC, GNAI2, CD83, FCER1A, FKBP6, GSK3A, IGF2BP3, CDK5R1, CCNK, MRRF, NSFL1C, TRIM21, DSN1, BGN, PLOD3, OSR1, SETD2, CEP131, CYBA, NKD1, CFDP1, EXOSC5, STAR, EIF2AK3, LBP, WSCD1, NUDT4B, CORO1B, PRF1, MRPL52, TAF13, TMEM179B, WDR81, CALM2, DENND1B, EEA1, OAS3, ZNF219, CUX2, LRP8, WDR59, FOXF1, KCNG1, GSTM2, NDUFA1, PSMC5, INHBB, PPP1R16B, ATP11B, F7, DACT2, LMNA, ATRX, DUSP16, LDB1, SMPD3, LAT, MUS81, DAND5, P2RX2, WT1, DYRK1A, RXFP2, DAZ3, KLRC3, HSPA1B, KIF4B, VMA12, GALM, ARPC3, CEP89, NDUFS7, DDX60, KDM6B, GNAI1, IFNG, FGB, PARN, ADAM17, CDKN2D, PCLO, PIK3CG, MAP4K2, IL13, ZW10, SUPT6H, AP1M1, CD2AP, MOGS, CCDC125, PPP1R3A, AQP1, CCR2, CAPN2, AFAP1L2, SEMA4F, MFF, CPNE8, RAB3C, LDB3, WDR1, KHDC3L, SOX30, FOXK2, SEMG2, CYP19A1, SLC4A10, CACNB4, ARAF, TRMT10C, AMOTL2, CCN1, EXTL2, GBA1, MRPL37, CDK16, MIF, CLIC3, TASOR, BAK1, ADK, GRIN2D, SLC6A11, GREB1L, DEFB1, CARNS1, TBP, FOS, INSIG1, NPNT, PTP4A2, GOLT1B, TULP3, B4GALT1, CASR, FLNA, AMBRA1, ARHGEF18, BECN1, GLRA3, FER, CALR, DDX54, TM7SF2, IL11RA, GATAD2A, BCAR1, EFNA2, ECE1, CD24, WBP4, ALDH1L2, MEAF6, SUV39H1, SPN, UPP1, KIF2C, PCK1, ARHGAP24, LYN, IL12A, CKAP2, NTF3, GIGYF2, KDR, EFNB2, ESR2, ASIC3, HOXA5, GPR174, RIMS1, H1-6, PTPN11, FOXP3, CARHSP1, GRK3, POLL, RUVBL2, MMP16, DAB2, FANCM, ARFIP2, RC3H2, CYP11B2, PPP1R9A, MPPE1, WDR77, RREB1, DHX58, MID1IP1, GCAT, CDKN1B, FOXM1, AOAH, IMPG2, CYP4F3, RPS13, AP1G1, BMPR1A, SPATA17, FAM156B, CDC40, SKIC8, HRG, CPE, LATS1, AOC1, ERCC2, SPRY2, IL34, SLC25A39, MTMR4, RAB39A, PIK3R1, ZC3H10, BSND, CYP2B6, NR1D2, CISD2, SRF, AMDHD1, BCL6, ZFPM1, TRIM46, PPIA, INTS5, DPEP1, BCL11B, ARV1, ATR, CALCOCO1, CLCF1, DYNC1I1, ZKSCAN3, MSL3, OR10K2, SGTA, RIPK3, SETD3, LTA, IFI6, ACOT12, BCL2, ROMO1, CDH2, RUNX1, KANK2, PPIB, PARP15, EMX2, UROD, ENPP7, PJVK, TXNDC5, TMEM43, CD320, IL11, KCNH7, WNT5A, CLSTN2, AMOTL1, KLF4, CCL23, ATXN7, DPM3, IL7, RAB27A, SIRPA, ARRB1, SLC38A6, WDR43, VHL, CFL2, ARHGAP25, CD300LF, AKAP13, GPD1, OPA1, TGFB3, SPP1, IFI16, PTPN22, SLC25A42, IDH2, BCCIP, PLRG1, EGF, ATP1A3, CD209, ATP2A2, CPEB1, TYRP1, GOLGA3, TOP6BL, ADRB3, ZC3H12A, SCN4B, ITGAM, C9, BLOC1S5, INSM1, ARNT2, CIB1, PHLPP2, SHANK3, MAPK8IP1, CDC42, ACSL1, CLU, TRPA1, CYP46A1, AURKB, PTH, PARVA, SCARF2, CHMP4B, ASPH, ZFAND2B, COX4I1, LSM4, CD46, IAPP, FGF3, FOXA1, CIT, ITGA3, VSTM2A, GABRP, ARHGAP33, CORO1C, ENAM, FOLR3, ARMC8, IL23R, TLR2, SCRIB, MRPL57, APAF1, HLA-A, SNAPIN, DNAH10, ANO6, GPC5, INTU, FBXW7, PLXNB3, SMG5, RAB14, FUT9, WNT10B, MEF2C, RPLP2, APEX1, HCRT, FMN2, HOXD12, ROM1, USP22, U2AF1L4, LIMK1, KIT, ATAD3A, WTAP, PGD, HS2ST1, CPS1, TANK, HCLS1, AKR1D1, RPS3, HOXB9, OSTN, TOMM70, IFNK, GPR161, FBXO11, CBL, PIDD1, ARPIN, NCK1, GFM2, AP2A2, CLTRN, ASCL3, ADRA1A, NR4A3, SLC18A1, FBXO2, CYC1, C2, MAP2K4, XYLT1, MAP2K3, BASP1, AQP9, CPT1C, NFATC3, TSPO, SEMA5B, SIRT2, PHF19, GAS6, BCHE, GRIK1, MED12, RDX, ATG4C, ERBB3, LOXL2, PLB1, OSTC, IFT122, HSPA8, CHUK, DEFB105B, MYOZ1, AZU1, AMZ1, NCKAP1L, CDC14A, BMP5, DRD3, RCC2, WASF2, AXL, RARG, GRIK2, MYH11, CCNE1, XDH, NOXRED1, KCTD21, CMTM2, POLA1, IL1R1, MT-CO3, RORB, NDRG4, FOXQ1, MAGI2, AGO2, HIF1A, IGFBP5, MTMR9, ADM5, ACSM4, METTL8, HDAC9, IL7R, TPM1, INPP5K, CD2, ATP5PB, BICD1, PDX1, SYT2, OGFOD1, SP1, SULT1A4, AGAP3, DGKK, NPR2, MAP1LC3A, JAM3, ANGPT2, TFRC, DUSP7, GMFG, APELA, LAMA5, MSX2, NPLOC4, FBXO44, NEUROD1, HLA-F, COX7A2L, KIFAP3, CKS2, GTF2H1, CKAP5, BCL7B, GDF7, PTAR1, IFRD1, ARL13A, CAPN3, F2RL2, CPNE1, CFTR, HSP90AA1, APBB3, ECI2, PPP1R1C, CACNA1S, C1QB, DARS1, CLIP3, NFE2L2, RIOX1, CIDEB, C1QBP, DDX39B, MAGEA3, PLEKHH2, COPS7B, CUL3, LSM14A, REG3G, EP300, SLC9A5, CPNE6, HASPIN, SDC2, GRIK5, EXOSC7, MCM5, CCL3L3, GRIN3B, ZC3H4, SEC24A, RNF113A, SLITRK3, NPR1, GLRA1, RAB1A, SOD1, EPS8L2, RNF34, NOTCH1, SLC25A3, GSTM3, ASAH1, ANAPC7, PROM1, CD38, COQ10B, ARMCX5-GPRASP2, AXIN1, TRAM2, TEX14, MYNN, CBX3, CENPE, ATG5, CDK15, TUT4, DNA2, NPC2, SHOC2, CFAP100, NKAIN3, EGR1, CDK4, FPR2, ANXA1, PTK2B, PIF1, RNF168, SLC2A10, CADM4, CDS2, SYT5, SLC5A7, TXNL1, CLDN5, APH1A, NPEPPS, ZNF148, RBPJ, CSF3, ENO1, TTC39B, GATA3, TSLIG2, CBR1, PSMA8, RIF1, TPR, RBM15, CEACAM19, FLII, FCRL6, OSBP2, MCTP2, DYNC2LI1, CYP39A1, GSN, PCID2, CYP4V2, SPTSSA, SCO1, ANXA8L1, KCNAB3, PTX3, CABIN1, EFNA3, DAXX, TPO, SULT1B1, CASP3, LAMA3, POU4F1, TCF12, PARK7, TIRAP, KCNRG, IQGAP2, CPT1A, HES1, SCIN, WDR62, KLHL1, SOAT1, BPIFB1, VDR, SETX, CST4, OCLN, KDM5B, SESN1, DUSP22, CCR6, MAPT, GFUS, CCN6, NAIP, LSM11, FZD5, ATP5ME, STX19, FCRL3, AFG3L2, OPRPN, MTOR, PTEN, CCL26, C6, AMOT, EDN1, ATP5MC1, NGFR, NTRK1, ARHGAP6, PELI1, KRT26, CCT6A, GAP43, FBXO22, PCCA
